Paper: PMC7445278
Source: Rummagene, which extracts columns of genes from supplementary tables. Genes are given as human symbols even where the study used another organism, and not in the table's order.

Column: 41398_2020_979_MOESM7_ESM.xlsx-Sheet1-Unnamed_0; 41398_2020_979_MOESM7_ESM.xlsx-Sheet1-Unnamed_6; 41398_2020_979_MOESM6_ESM.xlsx-Sheet1-Unnamed_6; 41398_2020_979_MOESM6_ESM.xlsx-Sheet1-Unnamed_16
Caption: Serum levels of IL-6 did not correlate with gene-expression levels of IL-6 (r = 0.0**4**)  Supplementary Table 4
Genes (29): MXD1, IL1A, EGR3, SERPINB2, CXCL2, STX1A, EREG, IRAK2, EMP1, PTGS2, CCL7, CDC42, MAPK6, NAB2, PTX3, BCL2A1, ADM, TNF, THBD, IL1B, IL1R1, ATF3, MAFF, TNFAIP3, CCL2, CCL20, IL6, DUSP2, PDE4B
